Gene lists read by software from the paper's tables and supplementary files (Rummagene). Names were converted to human gene symbols, whatever the organism studied; row order is not kept.

Genes (42): APOE, AR, ATM, ATP7B, BRCA1, CFTR, CHIT1, COL17A1, COL5A1, CPO, CYBB, CYP21A2, DBT, DMD, ELN, ERCC3, FANCA, GCH1, HBB, HEXB, HPRT1, ITGB2, L1CAM, LIPC, MECP2, MLYCD, MPO, MTM1, MYBPC3, NF1, OCA2, PAH, RB1, SALL1, SERPINC1, SOD1, TH, TNFRSF1A, TP53, TPMT, WRN, ZAP70
Column: gki811.nxml--Gene
Caption: Compilation of previously published human aberrant **3**  Cryptic and de novo 3′ splice sites in intronsAPOEARATMATP7BBRCA1CFTRCHIT1COL17A1COL5A1CPOCYBBCYP21BDBTDMDELNERCC3FANCAGCH1HBBHEXBHPRT1ITGB2L1CAMLIPCMECP2MLYCDMPOMTM1MYBPC3NF1OCA2PAHRB1SAG(S-ARRESTIN)SALL1SERPINC1SOD1TCF1 (HCF-1A)THTNFRSF1ATP53TPMTWRNZAP70

Paper: PMC1197134
